Source: Rummagene, which extracts columns of genes from supplementary tables. Genes are given as human symbols even where the study used another organism, and not in the table's order.

Genes (20): ITGB1, ITGA3, VCAN, MET, THBS2, LAMB3, ITGB4, PLAU, PLEC, LAMC2, CTTN, SDC1, LAMA3, MMP14, ITGA11, ACTN4, COL17A1, ITGB5, ITGA2, FN1
Column: v1.xml-Table_7-Gene

Paper: PMC13705738
